Paper: PMC11329749
Gene lists read by software from the paper's tables and supplementary files (Rummagene). Names were converted to human gene symbols, whatever the organism studied; row order is not kept.

Column: MCO2-5-e689-s001.docx-0-Gene
Genes (8): BMP1 CLDN6 COL1A1 FGG FLNC FN1 FURIN PLEC
